Source: Rummagene, which extracts columns of genes from supplementary tables. Genes are given as human symbols even where the study used another organism, and not in the table's order.

Genes (50): ITGA6 COL16A1 MMP9 MMP3 COL11A1 MMP14 ITGAL MMP7 COL7A1 LAMA1 ITGA2 LAMA2 MMP1 COL8A1 ITGB3 MMP8 COL12A1 ITGA3 ITGAM LAMA3 FOXA2 ITGB4 COL5A1 LAMB1 ITGB1 MMP2 ITGA5 ITGA7 VTN CXCR4 FN1 LAMC1 ITGA1 COL6A1 ITGA4 MMP15 MMP11 COL4A1 MMP12 MMP10 ITGB5 COL14A1 MMP16 ITGA8 COL1A1 ITGAV MMP13 ITGB2 LAMB3 COL6A2
Column: cdd2012138x4.xls-Sheet1-Gene
Caption: Click here for additional data file

Paper: PMC3569984
